Paper: PMC4219121
Source: Rummagene, which extracts columns of genes from supplementary tables. Genes are given as human symbols even where the study used another organism, and not in the table's order.

Column: 12943_2014_Article_1442.nxml--Gene_symbol
Caption: ovarian cancer patients. The results for the top ten genes are summarised in Table **3**  The top 10 highest/lowest hazard ratios from OvMark screen of all Entrez Gene IDs (n = 20,016) using OS as the survival end point and the median cut-offSNAI3VWA3ADNAH12SERPINA2TMEM181PCDP1ANKIB1C11ORF88FSHRTBC1D23
Genes (9): ANKIB1, CFAP221, DNAH12, FSHR, SERPINA2, SNAI3, TBC1D23, TMEM181, VWA3A
